Paper: PMC8129603
Source: Rummagene, which extracts columns of genes from supplementary tables. Genes are given as human symbols even where the study used another organism, and not in the table's order.

Column: 41420_2021_487_MOESM1_ESM.docx-0-Name
Caption: by qRT-PCR. The sequences of the qPCR primers are listed in supporting information (Table **S1**)  Table S1
Genes (6): IFIT1 ISG15 MX1 IFITM3 GAPDH MX2
